Paper: PMC2881102
Gene lists read by software from the paper's tables and supplementary files (Rummagene). Names were converted to human gene symbols, whatever the organism studied; row order is not kept.

Column: 1471-2202-11-53.nxml--GENE_SYMBOL
Caption: in the group that overlapped these two types of analysis are listed in Table **2**  Differentially expressed genes in the RTT frontal cortex (microarray analysis)APLP1CLUCRMP1CO1DNMIEML2GDI1GNBIHMNRTN3
Genes (6): APLP1, CLU, CRMP1, EML2, GDI1, RTN3
